Paper: PMC3884333
Source: Rummagene, which extracts columns of genes from supplementary tables. Genes are given as human symbols even where the study used another organism, and not in the table's order.

Column: e-69-o1676.pdf-0-Unnamed_0
Genes (9): PLAC8, C4A, C3, C6, SUPT20H, C12orf57, C9, C7, C2
